Gene lists read by software from the paper's tables and supplementary files (Rummagene). Names were converted to human gene symbols, whatever the organism studied; row order is not kept.

Genes (44): AJAP1, CACNA1H, CBLN1, CHRM2, DIO3, DPP6, EN1, FOXC2, FOXG1, FZD10, GALR1, GFRA1, HAND2, HOXA2, HOXA5, IRX1, IRX2, IRX4, LMTK1, LRBA, MAB21L2, MDGA2, NEFM, NETO1, NKX2-6, NKX6-2, OLIG2, OTX2, PAX9, PCDH10, PCDH8, POU3F3, PRDM14, RADIL, SALL3, SKOR2, SLC18A3, SORCS3, SOX1, TRIM58, VSTM2B, VWC2, ZIC1, ZIC4
Column: 12859_2018_2086_MOESM2_ESM.xlsx-Table_S4-Unnamed_1
Caption: analysis, we must consider genomic regions that are much smaller than the 3-kb regions \documentclass[1**2**]  Supplementary tables. This file contains supplementary tables summarizing our experimental results. (XLSX 10,320 KB)

Paper: PMC5842653
